Paper: PMC4026747
Source: Rummagene, which extracts columns of genes from supplementary tables. Genes are given as human symbols even where the study used another organism, and not in the table's order.

Column: fgene-05-00121.nxml--Gene
Caption: some summary statistics of their MAFs and pairwise correlations (COR) are listed in Table **5**  MAFs (%) and pair-wise correlations (COR) in the values of (min, mean, max) for the 12 genes influencing the quantitative trait Q2 in the GAW17 dataPLATSREBF1SIRT1VLDLRVNN3PDGFDBCHEINSIG1LPLRARBVNN1VWF
Genes (11): PLAT, BCHE, INSIG1, PDGFD, VWF, RARB, VLDLR, SIRT1, SREBF1, VNN1, LPL
